Paper: PMC7293033
Gene lists read by software from the paper's tables and supplementary files (Rummagene). Names were converted to human gene symbols, whatever the organism studied; row order is not kept.

Column: gkaa335.nxml--Name
Caption: To gain further insights into the function of the API5–FGF**2**  mRNA export machinery proteins identified by immunoprecipitation and mass spectrometryFGF2NXF1 pathwayTHOC1THOC2THOC3THOC5THOC6ZC3H11APOLDIP3NCBP3FYTTD1DDX39ADDX39BSARNPALYREFCHTOPCRM pathwayeIF4ELRPPRC
Genes (16): THOC3, LRPPRC, ZC3H11A, THOC1, THOC2, POLDIP3, CHTOP, FYTTD1, DDX39A, THOC5, DDX39B, SARNP, FGF2, THOC6, NCBP3, ALYREF
